Gene lists read by software from the paper's tables and supplementary files (Rummagene). Names were converted to human gene symbols, whatever the organism studied; row order is not kept.

Genes (72): ADIPOQ AFP BAX BCL2 CCL1 CCL11 CCL13 CCL18 CCL2 CCL21 CCL22 CCL28 CCL5 CCL7 CCL8 CD36 CDKN1A CSF1 CTNNB1 CX3CL1 CXCL1 CXCL10 CXCL11 CXCL12 CXCL14 CXCL8 CXCL9 EGF EGFR FAS FASLG FGF2 HGF ICAM1 IFNG IGF1 IGFBP1 IGFBP3 IGFBP4 IGFBP6 IL10 IL12A IL12B IL13 IL17A IL18 IL1B IL1R1 IL1R2 IL1RN IL2RA IL4 IL5 IL6 IL6R LEP LTA MIF MMP10 MMP2 MMP9 PAPPA RETN SELE SELL TIMP1 TIMP2 TNF TNFRSF11B TNFRSF1A VCAM1 VEGFA
Column: bmi-03-01.nxml--Gene_symbol
Caption: the antibody probes tested gave a response with 100 pg/ml of antigen or less (**Table 3**)  Antigen titration data. Data for a subset of the antibody probes on the array is shown. Sensitivity was tested by applying dilutions of pure antigens in PBS buffer and measuring the resultant fluorescence signal (see Supplemental Data for sample titration curves). Bold indicate the approximate limit of detection for that protein, meaning that lower antigen levels were not detected. Other numbers are nominal limits reflecting the lowest concentration tested; the actual limit of detection for these proteins may be lowerADIPOQCCL1CCL13CCL18CCL22CCL28CCL5CCL7CCL8CSF1CXCL10CXCL11CXCL9FASFASLGIGFBP1IGFBP4IL1BIL1RNIL1R2IL1R1IL10IL12AIL18IL2RAIL4IL5IL6IL6RIL8LTAMIFMMP10MMP9RETNSELETNFTNFRSF11BVCAM1

Genes (39): ADIPOQ CCL1 CCL13 CCL18 CCL22 CCL28 CCL5 CCL7 CCL8 CSF1 CXCL10 CXCL11 CXCL8 CXCL9 FAS FASLG IGFBP1 IGFBP4 IL10 IL12A IL18 IL1B IL1R1 IL1R2 IL1RN IL2RA IL4 IL5 IL6 IL6R LTA MIF MMP10 MMP9 RETN SELE TNF TNFRSF11B VCAM1
Column: bmi-03-01.nxml--Probe_name

Paper: PMC2688354
